Paper: PMC7326706
Gene lists read by software from the paper's tables and supplementary files (Rummagene). Names were converted to human gene symbols, whatever the organism studied; row order is not kept.

Column: 41375_2020_723_MOESM2_ESM.xlsx-Supplemental_Table_S3-Hugo_Symbol
Caption: All mutations included in this study are listed in Table **S3**  Supplemental Table S3
Genes (22): H1-4 BRAF SF3B1 MYD88 BIRC3 DDX3X TP53 NOTCH1 RPS15 KRAS CHD2 ATM EGR2 MGA NFKBIE XPO1 SAMHD1 FBXW7 POT1 NRAS SETD2 MED12

Column: 41375_2020_723_MOESM4_ESM.xlsx-Supplemental_Table_S6-Hugo_Gene_ID
Caption: = 0.01, as well as BRAF with TP53 (P = 0.03) (Fig. 1b, Table **S6**)  Supplemental Table S6
Genes (18): BIRC3 SF3B1 TP53 RPS15 FBXW7 MYD88 SAMHD1 SETD2 KRAS NRAS POT1 DDX3X XPO1 NFKBIE BRAF MED12 ATM EGR2

Column: 41375_2020_Article_723.nxml--Variable
Caption: Cox Proportional Hazards analysis are shown in Fig. 3a. Gene mutations in TP53 (with/without del(**1**)  Univariate survival association analysis for overall survival and progression-free survival in CLL4TotalBRAFMutatedEGR2KRASMYD88NFKBIENOTCH1 + 3′UTRNRASRPS15SF3B1TP53
Genes (9): MYD88 RPS15 EGR2 KRAS BRAF NRAS NFKBIE SF3B1 TP53
